Paper: PMC5587989
Gene lists read by software from the paper's tables and supplementary files (Rummagene). Names were converted to human gene symbols, whatever the organism studied; row order is not kept.

Column: ol-14-03-3291.nxml--Transcription_factor
Caption: HCC (33). The main mechanisms between YAP and YAP-independent transcription factors are presented in **Table I**  Interaction between YAP and YAP-independent transcription factors in HCCTEADCD166MCAMCREBTRIB2c-MycShh
Genes (5): MYC, ALCAM, TRIB2, MCAM, CREB1
